Paper: PMC11443007
Source: Rummagene, which extracts columns of genes from supplementary tables. Genes are given as human symbols even where the study used another organism, and not in the table's order.

Column: 41467_2024_52615_MOESM10_ESM.xlsx-Sheet1-Supplementary_Data_7_The_seven_meta-programs_represented_distinct_functional_signatures_annotated_by_the_shared_genes
Genes (210): SRSF2, UBE2C, SNRPD1, HSP90AB1, HES4, BTF3, TUBB4B, EEF1B2, NUCKS1, MUC5AC, RRM2, MUCL3, YWHAH, TUBA1B, LAGE3, EIF4EBP1, DMBT1, MCM3, CALM2, GGCT, HP1BP3, TOMM5, C12orf57, PCLAF, MACROH2A1, NAP1L1, SNRPF, CENPF, POLR3K, PPM1G, MRPL20, ZWINT, ECT2, NMU, H2AJ, ASPM, H4C3, REG3A, SNRPG, MGST1, NUDT1, TESC, CCT6A, TPM3, AKR1B10, MT1E, DUT, CCDC34, EIF5A, H1-3, RNF5, SIVA1, CD74, MRPL17, HSP90B1, ATAD2, MRPL12, TROAP, AKR1C3, BUB3, ARL6IP1, CENPW, RGS5, NPM1, NHP2, CDC20, CENPX, CD24, NUCLEOLIN, PRKDC, HMG20B, SNRPD2, GOLIM4, YBX1, BANF1, TMPO, RBBP8, CANX, LGALS1, CCNB1, ATP5MC1, TMEM97, ORMDL2, RAN, LYZ, HMGN1, PLP2, ERH, HMGB2, HMGN2, CDK1, UBE2S, LDHB, SMC4, PRMT1, NME1, HSPA8, H1-0, UQCC2, CALR, H2BC12, PA2G4, H2AZ1, PTMA, PTTG1, SMC1A, AP2S1, CALM3, HMGB3, H1-10, CKS1B, JPT1, MZT2B, H1-4, CALM1, PGC, PLK1, SLC25A5, BRI3BP, TOP2A, LSM4, BIRC5, LSM5, NASP, SNRPB, H2AZ2, ANP32B, STMN1, PPIA, H2AX, CKLF, HINT1, ADH1C, SERBP1, LSM3, CYC1, HNRNPA2B1, FTL, GCHFR, NUSAP1, MYBL2, HNRNPD, RHOA, CCT5, DYNLL1, MZT2A, CDK4, DNMT1, MIF, HMGB1, TUBB, DTYMK, UBALD2, HNRNPAB, HNRNPM, ILF2, ATXN7L3B, GAPDH, UBE2T, HMGA1, TYMS, RAD21, SET, PTGES3, MRPL51, ENO1, COMMD4, HNRNPA3, LBR, DEK, C1QBP, ALYREF, IDH2, FABP5, MCM7, CDKN3, PCNA, IFITM1, PRC1, KPNA2, GSTA1, MDK, KIF22, PKM, PTMS, CKS2, HSPD1, MT2A, H1-5, HNRNPA1, DYNC2I2, CMC2, TPX2, NDUFAB1, ALDH3A1, CDCA8, PSMB2, CRIP1, HSPE1, MKI67, CARHSP1, EEF2, TUBA1C, GPX2, PGP, TMEM106C, H1-2, TK1, RANBP1, DNAJC9

Column: 41467_2024_52615_MOESM10_ESM.xlsx-Sheet1-Unnamed_1
Genes (142): NICOL1, PFDN5, SCAND1, MT1H, COX6C, MUC5AC, TMEM238, NDUFS5, LIME1, PYCARD, NOP53, PHPT1, UQCR10, H4C3, ATP5IF1, MT1E, METTL26, MPST, PAXX, ATP5PD, NDUFA11, TMEM160, MZT2A, CENPX, DNPH1, H1-4, MIF, NDUFB8, NDUFA1, GPX4, NDUFS6, CDC42EP5, TFF1, NDUFS7, ATP5MC1, COX7B, COX6A1, NDUFB11, MRPL52, SELENOH, ROMO1, MDK, COX4I1, BCL7C, ATP5PF, POLR2L, MSMB, CYC1, IER2, SMIM24, ETFB, AURKAIP1, TFF2, ATP5ME, TPM2, S100A13, PNKD, PPDPF, POLR2I, STARD10, CRIP1, PRAP1, PRDX5, RARRES2, NDUFA3, NDUFS8, LSM7, TMA7, EEF1B2, C19orf53, NUPR1, JUNB, ARL6IP4, CYBA, EEF1D, NDUFA13, UQCR11, TIMM13, MICOS13, UQCC2, MRPL57, SDF2L1, CHCHD10, RNASE1, MZT2B, UQCRQ, MRPL12, NDUFB7, EFHD2, PSCA, TM4SF5, ELOB, REX1BD, LAMTOR4, NENF, ALKBH7, APRT, C12orf57, UBA52, PGC, ECI1, CCDC85B, NUDT8, BLOC1S1, C19orf33, IFI27, COX5B, MT1G, TMSB10, UQCRB, NDUFA2, MRPL41, COX6B1, TFF3, ATP5F1D, BLVRB, CST3, CISD3, ADIRF, MIB2, H2AJ, UBL5, COMTD1, TRAPPC5, MT2A, GADD45GIP1, ISOC2, APOC1, TOMM7, SNRPD2, MT1X, FIS1, NDUFB10, ATP5F1E, S100A6, EDF1, SMIM22, GUK1, GSTP1, ASL, CCDC124, BBLN

Column: 41467_2024_52615_MOESM10_ESM.xlsx-Sheet1-Unnamed_2
Genes (347): PLP2, KRT19, APP, TOMM5, PGC, PSME1, NPC2, COX4I1, S100A4, S100P, ATP5MC2, CA2, RAC1, EIF3I, SNRPD1, CLIC1, UBXN1, CYC1, CCT6A, PGAM1, ERGIC3, BRI3, AKR7A3, DDOST, ANP32B, S100A10, GSTM3, FTL, VSIG2, ADH4, ALDH1A1, GSTP1, DAD1, HMGCS2, TUBA1C, ERH, TFF1, GAPDH, REG4, NHP2, H3-3A, IGBP1, MYL12B, PHB1, COMMD6, ATP5F1A, BRK1, HNRNPA1, HMGN2, CYCS, BAX, MDH2, CCT7, BBLN, RNASE1, PSMB3, AHCY, SLC25A6, CFD, CTSH, NOP53, TM4SF5, MT1G, S100A16, NPM1, ECH1, UQCRB, COX5B, MIF, PEBP1, SNRPE, SERPINB1, IFITM1, TOMM20, MPST, ATP5MC1, SELENOW, FXYD3, LDHB, PRSS21, KRT8, UQCR10, SLC25A3, C12orf75, HIGD2A, TUFM, HSP90AA1, ATP5PO, KRTCAP3, TMBIM6, SERBP1, TMED3, IFITM3, SNRPG, SNRPF, LGALS1, HNRNPA2B1, ATP5IF1, SCP2, SRP14, PPP1R1B, TSTD1, TFF3, ZNF706, ANXA2, NME1, ADH1C, GABARAP, MPC2, PRDX3, DNPH1, AGR2, MT1F, WDR83OS, DPM3, TRAPPC6A, LGALS4, LY6E, UBA52, UQCRH, FAM3B, EEF1B2, TUBB, RANBP1, ITM2B, NUCLEOLIN, RGS5, ATP5MF, PSMB1, HSPD1, EIF3K, PHB2, CFL1, PSME2, PTGES3, COX5A, TSPAN8, MRPL52, ANXA4, OST4, BLVRB, FCGRT, FBL, CYSTM1, PRDX1, BSG, PCBD1, HSPA8, STMN1, MT1X, PRDX6, SLC25A5, TIMM13, C12orf57, SOD1, EIF3E, IL32, BTF3, HMGB1, CD63, GPI, ENO1, NDUFC2, ATP6V0B, POLR1D, GDF15, ALDOA, MZT2A, COXFA4, COX7A2, MT2A, GPX2, LGALS2, SUMO2, JPT1, HSP90AB1, CTSE, FXYD5, TXN, SNRPD2, ZG16B, SSR2, MT1H, TUBA1B, HINT1, SUMF2, TMEM230, EIF5A, HLA-DRA, POMP, AGR3, PSMB6, PTRHD1, CCNI, MGST1, NACA, GNG5, PKM, MTDH, MYL12A, CD9, LIPF, MARCKSL1, EIF4A1, COX6A1, LGALS3, ATP5MG, LDHA, ALKBH7, ATP5F1B, RAN, SLPI, PPIB, PFN1, LYZ, SEC61G, DBI, CUTA, HMGN1, SSBP1, FABP1, IGFBP2, EIF3F, S100A14, TESC, HSP90B1, RACK1, IMPA2, ATRAID, CD74, EEF1A1, MRPS35, EEF1G, C1QBP, MICOS10, TSPO, EIF3G, CLDN18, TFF2, VPS28, MLEC, EIF3H, COTL1, RAMP1, PABPC1, TSPAN1, ERP29, CHCHD10, IFI30, DMBT1, PDIA3, HMGN3, TMBIM4, MSMB, VDAC1, VAMP8, NDUFB9, FTH1, POLD4, CST3, PDCD5, ATP5PB, EIF3L, APRT, TMEM59, ETHE1, REG1A, CLU, NQO1, UQCRQ, TMEM98, TOMM7, PRMT1, PPIA, NDUFS6, COX6C, HMGA1, ARPC3, CIAO2B, TAGLN2, SPINT2, CNBP, GATM, RABAC1, ACTB, EEF2, CD24, SYNGR2, ATP5F1C, SH3YL1, CCT2, CD44, PFDN5, GOLM1, TKT, RBM3, YBX1, PPA1, DYNLL1, CYB5A, CKS2, B2M, NDUFAB1, AKR1B10, WFDC2, FABP5, ATP5F1D, COX7C, EPCAM, HLA-B, ATP5MC3, ANPEP, NDUFB2, DSTN, OLFM4, IQGAP2, RSL1D1, SPINK1, COX8A, KRT18, MGST3, COX7B, NME3, CD81, H2AZ1, TCEA3, KDELR1, MT1E, CLDN3, ACTG1, ATP5PD, PSMB2, PSMA2, NME2, CD99, SERPINA1, TMSB4X, IMPDH2, TPI1, CRIP1, SEC61B, BEX3, SNRPB, IL33, LAPTM4A, PGK1, TMEM219

Column: 41467_2024_52615_MOESM10_ESM.xlsx-Sheet1-Unnamed_3
Genes (415): LGALS2, TFF1, EPS8L1, PLAUR, CEACAM6, SERPINA1, P4HB, CTSE, IFI27, IFI30, PGC, IDH2, TMED3, REG4, CCL20, LGALS4, SFN, MIF, TRAPPC6A, CLDN10, REEP5, TCN1, CES2, PRSS1, TAGLN2, MT1G, CD81, TFF2, CRCT1, REG1A, FCGRT, KLK10, TMED10, GOLM1, WFDC2, CEMIP, KLK8, CFB, KRT17, SOX9, B2M, FXYD5, EZR, MYDGF, ARPC1A, PDIA3, TMBIM6, FHL2, HLA-DPA1, CXCL2, CD44, DMBT1, POLR2I, CYSTM1, CLDN4, SFTA2, CD24, KRT6B, CDC42EP5, TPPP3, TACSTD2, TMBIM1, DYNLT1, CTSB, UPK1B, ANXA2, GAPDH, LMO7, SLC12A2, TRNP1, FOSB, GPRC5A, AGPAT2, ID1, ITGB1, ATF3, MUC17, TMEM176B, BST2, BACE2, TFF3, PDIA6, GPX2, TSPAN8, GCNT3, HMGCS2, CALR, PI3, HSPB1, MMP1, CYB5A, CIB1, SLC40A1, EEF1G, LDHA, ITM2B, KLK7, CXCL3, MUC2, ASS1, ERO1A, TXNIP, HLA-DRB1, VWA1, VSIG1, TIMP2, SLC3A2, H3-3B, CAPS, KRT18, GABRP, HPGD, S100A6, OLFM4, LMO4, PYCARD, MGST1, GRN, ANXA4, VSIG2, HLA-DPB1, MUC5AC, CRABP2, RHOC, CTSA, TMEM176A, PIGR, OAZ1, TMSB4X, LYZ, KRT7, CD55, TINAGL1, CLTB, VAMP8, NQO1, IFI6, CD82, COXFA4, SPINT2, LEFTY1, ADIRF, HLA-DRB5, DEPP1, FOS, IFITM3, SDCBP2, BPIFB1, PRSS22, SMIM22, UGCG, SDC4, UBE2B, FABP1, DSTN, AQP5, DSC2, MARCKSL1, HSPA5, PLA2G2A, SPP1, PRDX1, FXYD3, S100A13, PERP, HSPA6, LGALS1, PKM, MUC5B, S100A10, ITGB4, TMEM219, TM4SF1, KRT19, COXFA4L3, ADH1C, H1-0, PRAP1, PDZK1IP1, CXCL17, ITGA2, PLAAT4, GSTK1, ZFP36L2, MUC6, GADD45B, ZFP36L1, MAP1LC3A, ASPH, GALE, HLA-B, RAC1, AREG, MSLN, IL32, ATRAID, HLA-C, PHLDA2, OCIAD2, MACROD2, JPT1, SOX4, KLK11, PPIB, OAS1, SLURP2, PRSS3, PSAP, MGST3, ELF3, SDR16C5, EFHD2, NENF, RAB11FIP1, ARPC1B, GUK1, CXCL1, ERP29, HLA-DRA, SYNGR2, NFKBIA, LMTK3, PGA3, JUNB, MMP23B, CA2, GDF15, RAMP1, ATP6V0B, LAMB3, MYL12B, KCNK15, NDUFB7, MSMB, CLIC1, HMGN3, ANXA1, SERPINA3, BLVRB, OST4, VDAC2, PDIA4, APLP2, IL1R2, CRIP1, IFITM2, TIMP1, S100A2, JUN, HLA-E, MUC3A, C12orf75, PIK3C2G, TMC5, BNIP3L, CD68, MUC13, GPX4, DDOST, GSN, CLDN7, ANXA10, MUCL3, CD59, CEACAM5, SELENOW, NR4A1, RNASET2, MYL12A, ISG15, S100P, S100A16, SPCS1, CEBPD, KRT8, LMAN2, YPEL3, MMP24OS, LAPTM4A, TESC, CD9, TMEM50A, FTL, MT1E, PGK1, PHGR1, TMEM59, ALDOA, LIPF, ARLN, AKR1C3, CKB, COXFA4L2, MIA, FAM3B, HLA-A, RNASE1, IGFBP2, CD63, SCP2, LSR, PRDX5, CD74, CFD, TUBB4B, SLC44A4, C3, ERGIC3, MMP7, MYO1E, KLK6, NPC2, TCIM, PMEPA1, SKP1, BSG, COL17A1, ECM1, LGALS3BP, SLC6A8, APOL1, NPDC1, DDIT4, PLEC, LGALS3, LCN2, CCL15, AGR3, TSPAN1, RARRES2, MUC1, S100A11, FTH1, S100A4, CLDN6, TYMP, TPM1, TNFAIP2, SLPI, CST6, RHOF, AGR2, MAL2, SSR4, IL2RG, SERPINB1, ACTB, SPINK1, CDKN1A, MT2A, CALM1, HSD17B2, RABAC1, HLA-F, TNFRSF6B, DUSP1, LY6E, TNFRSF12A, AKR1B10, TM4SF20, CSTB, C19orf33, CEACAM1, EPCAM, CTSH, ZG16B, ANPEP, GABARAP, LAMP1, KRT16, ACHE, PLAC8, CLDN18, FLNB, LAMC2, ODC1, ATP1B1, TSPAN3, HSP90B1, CXCL16, SELENOM, CD47, CD164, PRDX6, MYL9, PRSS8, ISG20, DUOX2, FAM3D, CST3, IFITM1, SERINC2, SAT1, PRDX4, ANXA5, CLU, ZFP36, MT1X, RHOB, PLAAT3, MGLL, ELOB, SH3BGRL3, SMIM24, CLIC3, CYBA, MUC20, CTSS, CTSD, KDELR1, S100A14, MUC4, CITED2, PLA2G10, MDK

Column: 41467_2024_52615_MOESM10_ESM.xlsx-Sheet1-Unnamed_4
Genes (291): NDUFB7, BBLN, TMSB10, LYZ, S100A13, SNRPE, SSBP1, NDUFAB1, REG1A, IFI30, COX7B, KRT18, TMA7, COX17, APRT, MUC1, SEC61B, NDUFB4, ATP5F1D, MUC5AC, PRDX2, ADH1C, CDHR5, SELENOW, TXN, TMEM54, ATP5F1E, EFHD2, SEM1, MT1H, NDUFB9, IFITM3, PGLS, MRPL52, NAA38, MT1F, FCGBP, IFI27, SERPINA1, LEFTY1, TFF3, RNASE1, GSTA2, CA2, DNPH1, PLA2G10, AKR7A3, PHGR1, SLPI, NICOL1, LSM7, CHCHD10, PPDPF, NDUFB1, PIGR, PRR13, CSTB, SLC25A5, SDF2L1, MT1M, NOP10, NDUFS6, CTSA, EIF3K, SLC67A1, UQCRH, PSME2, GPX2, ALDH1A1, VSIG2, ANXA10, SFTA2, CALR, UQCRB, ETFB, GDF15, DGAT1, NDUFA13, MUCL3, IL32, REG4, MRPL12, AGPAT2, PSCA, MDK, C12orf57, TESC, SMIM22, MSMB, COX7C, FOSB, POMP, GOLM1, PPIB, KRTCAP2, COX5A, ALDOB, CLDN15, SUB1, TXNDC17, SEC11C, LGALS3, S100A14, BLOC1S1, CES2, HIGD2A, SPINK4, LAMTOR4, TM4SF5, COX6C, NME1, MRPL34, DMBT1, TMEM258, CRIP1, SULT1C2, NDUFC1, NDUFS5, FHL2, COX4I1, CEACAM6, MCRIP2, COXFA4, TMEM141, ELOB, LGALS1, ALKBH7, COXFA4L3, UBL5, GSTP1, TSPAN1, NENF, SH3BGRL3, HSBP1, SNRPD2, ATP5MC1, ATP5PF, ATP5MJ, HPGD, S100A10, H1-2, CYC1, AGR2, CLDN3, FXYD5, COX6A1, FABP2, VSIG1, TRNP1, IGFBP2, DBI, ROMO1, ATP5IF1, CYSTM1, C19orf53, SFN, APOA1, TIMM13, NDUFB3, LGALS4, AGR3, HSD17B2, NME2, PDCD5, PYCARD, PPIA, SNRPF, MICOS13, ATP5MK, SNRPG, MT1E, TFF2, NPW, FABP1, STARD10, ETHE1, PRDX1, ANPEP, NDUFA6, UQCR11, GFUS, ADIRF, SELENOP, FXYD3, SNU13, RAMP1, GADD45GIP1, PAXX, TMSB4X, ATP5MF, BTF3, MT2A, MIF, HSPE1, COX5B, UBA52, NDUFA7, ATP5PD, RGS5, NDUFB10, MGST2, UQCRQ, NDUFB2, COXFA4L2, TFF1, TIMP1, AKR1B10, SEC61G, TOMM6, AKR1C3, PRSS3, UQCR10, NDUFC2, NDUFS8, NDUFS7, DCXR, DPM3, SDCBP2, PLAAT4, TUBB, GUK1, MZT2B, KRT20, ATP5ME, AURKAIP1, SPINT2, PRAP1, NDUFA12, MPST, AMN, S100P, SPINK1, C19orf33, CAPNS1, NDUFA1, FOLR1, SSR4, POLR2L, MARCKSL1, LIPF, BLVRB, ATF3, MRPL41, MT1X, CTSE, WFDC2, FABP5, ITM2A, HMGB1, PGC, GSTM3, CST3, ATP5PO, MT1G, MUC5B, SLIRP, MRPL57, S100A6, MZT2A, NDUFA11, COX8A, CYBA, TIMM8B, TSPO, NDUFAF8, NDUFA3, RBIS, TSPAN8, SERF2, TBCA, GSTA1, CA9, KRT19, RHOC, MRPS34, S100A11, NR0B2, TOMM5, PRSS2, COX6B1, IFITM1, MICOS10, LGALS2, COX7A2, CDC42EP5, SMIM24, ATP5MG, CISD3, NAPRT, CALML4, ATP5MC3

Column: 41467_2024_52615_MOESM10_ESM.xlsx-Sheet1-Unnamed_5
Genes (245): CLDN23, CHKB, KLF4, CDHR5, SPPL2B, KIFC2, SYNE2, PPP1R16A, LENG8, SYT8, ZKSCAN1, KNOP1, HNRNPH1, VPS36, AFDN, FASTK, FLNB, MTMR11, ZFP36L1, HIP1R, RHOT2, HSPG2, EWSR1, HOOK2, ACADVL, TAF1D, SRSF10, CYP3A5, TCF25, FBXW5, INTS6, SPG7, CAPN8, RALGPS2, LUC7L3, SLC25A29, H1-10, REC8, ANO9, C6orf141, AKAP9, JUN, MGLL, WASHC1, VEGFA, IRF3, SIRT7, SRRM2, SF1, OGT, AMN, ITGB4, CHD9, RSRP1, ARHGEF16, SRSF7, WSB1, POLR2A, AKAP13, LMO7, ARHGAP4, RNF213, ADCK5, ZFP36L2, IER2, PLA2G2F, RNPC3, H1-4, TRPM4, PAXBP1, RBM6, PCYT2, SYTL2, MYO1E, GALE, VMP1, SLC38A2, C19orf33, LTBP4, NFKBIZ, EPS8L3, PCSK7, CDK10, RBM39, EPS8L2, SULT1C2, FBLIM1, PRP4K, PHGR1, PLXNB2, NSD3, SNRNP70, TRIM31, SPATA20, PILRB, PRRC2C, TMPRSS4, HDHD3, TPM1, HP1BP3, MYH14, GSTK1, ABCC3, NBEAL2, MST1R, DGAT1, CEBPD, PNPLA2, EML4, PHF14, EGR1, ECHDC2, ATP2C2, SOX4, SLC12A2, RASD1, EPS8L1, INF2, MLPH, NCOR1, MUC5AC, MUC1, ITGA6, COL27A1, BICDL2, PNRC1, SON, ITPR3, PPP1R35, DNM2, PGGHG, MAPK8IP3, ENTPD8, SLC25A37, XAF1, DDX17, GCC2, MAFB, NME3, SGSM3, PIK3C2G, ANKRD10, MYO15B, OFD1, CCNL1, BRD2, CLDN4, TMEM259, U2SURP, RSBN1L, TMC5, LLGL2, TCIRG1, ELF3, MPHOSPH8, CRACR2B, SPSB3, H4C3, KIF12, PAXX, CCNL2, FNBP4, SEMA3B, LRRFIP1, MUC5B, HID1, FUS, MICALL2, MTG1, ID2, JUNB, AHNAK, BAIAP2L1, ENTPD6, RASEF, CADPS, YME1L1, ERN2, CBX4, QTRT1, NPIPB15, CDK5RAP3, ILF3, TRABD, ERBB2, SFPQ, KTN1, TYMP, POLD4, TMEM63A, RASSF7, DPP7, COL16A1, TNFAIP2, ID1, KLF2, CDC42BPA, NUPR1, ANGPTL4, NT5C, GLS, ERICH1, CSKMT, MUC4, RBM25, PLK2, ARGLU1, N4BP2L2, PRAP1, SAT1, B4GALNT3, TCIM, NKTR, SUN1, KLF3, ONECUT2, PLEC, ANKRD36C, PNN, IER5L, MUC3A, HERC2, DUSP1, CLDN3, PSCA, KLF5, TP53I3, CGN, CD46, STAT6, ARHGEF1, AHI1, SRSF11, CDC37, RRBP1, SH3GLB2, FOSB, FOS, EHBP1L1, NFATC2IP, FCGBP, PNISR, PKN2, GADD45B, GOLGA8A

Column: 41467_2024_52615_MOESM10_ESM.xlsx-Sheet1-Unnamed_6
Genes (355): ARGLU1, PHLDA2, GADD45B, RAB11FIP1, PLK2, TUBB, STAT3, DUSP5, NPW, HSPA1A, C1QB, PCBP1, IER2, TUBA1B, DDIT4, JUN, SLC38A2, NFKBIZ, LENG8, SRGN, TICAM1, FUS, TIPARP, EPHA2, IER5L, H3C12, CDK5RAP3, MT1E, ACTB, MAL2, KRT19, HBEGF, BTG2, SRSF2, AKR1B10, TUBB4B, HSPA2, GNA13, DNAJB1, EZR, DEDD2, CALD1, JCHAIN, MED29, GLUL, CCN1, SERPINA1, HSPA1B, HLA-DRA, TMC5, TXNIP, MT2A, POLR2A, LMO7, TAGLN, EIF4A3, PHGR1, H4C3, CCNL2, SRSF7, TSPYL2, COL3A1, KLF6, TSPAN8, H2AC16, ANPEP, DNAJB6, MUC17, DNAJA4, UBB, NRARP, H1-4, EDN1, SERTAD1, BIRC3, NAMPT, CEBPB, GOLGB1, CDC37, RASEF, WSB1, CCL20, SELENOK, SLC7A5, IER3, ARL5B, GPNMB, JMJD1C, AREG, CEBPD, ANXA10, NR4A1, TFF1, MUC6, EIF4A2, F2RL1, SDCBP2, FTL, CD83, CXCL3, YWHAZ, EIF5, RSRP1, DGAT1, ANKRD36C, JUNB, ELF3, PIGR, ZFP36, CXCL17, DDIT3, INTS6, DDX5, HSPA6, BNIP5, CACYBP, FOXQ1, HSP90AB1, CD55, ERRFI1, ITPKC, TFF3, GPRC5A, TACSTD2, H2AX, PTGES3, PLK3, UGCG, ICAM1, LCN2, MCL1, SULT1C2, CCN2, MUC5AC, MT1G, KLF4, HLA-B, BRD2, PSCA, COXFA4L3, DSP, CDKN1A, JUND, CDKN1C, RHOB, ITGA6, HES1, CXCL8, ATP1B1, SERP1, IL32, LDLR, SFPQ, WFDC2, NR4A2, HSP90B1, EIF3A, GCNT1, LAMA3, CLDN18, BAMBI, H1-2, MUC1, TFF2, PIK3R3, RBM39, NUSAP1, SDC4, BBC3, H3C3, COQ7, DNM2, SOX4, MTDH, NPM1, C1QC, HERPUD1, FOSB, TRA2B, SFN, IGFBP2, ID1, CXCL2, IRF1, CCNL1, SERPINH1, BGN, RND3, ID2, HNRNPAB, TAF7, CA2, KLF2, H2AZ1, PLAUR, TP53I13, ZFAND2A, TCIM, MDK, REG1A, ZFP36L2, LMNA, GSTA1, TAF1D, ZC3H12A, SLC3A2, MYL9, MIDN, CAPN8, NUFIP2, LIPF, SOD2, PPP1R15A, LGMN, LLGL2, HSPE1, SAT1, CFD, RBM47, PRSS22, CSRNP1, TUBB3, PMAIP1, ETS2, NCOA7, H3-3B, HSPB1, PIM3, H1-10, CKS2, RRAD, ARL14, ANXA1, FSCN1, TRIB1, EGR1, ARC, SSR3, YME1L1, ID4, RRBP1, APOA1, NFKBIA, H3C10, BCL3, PLEC, FTH1, SPARC, H1-5, TNFRSF12A, DUSP2, TUBB2A, HMGB1, SRP19, HSPD1, PSAP, IFI30, TOB1, A2M, MAFB, TENT5A, BTG1, IFRD1, PPP1R10, VIM, OVOL1, PNRC1, KLF10, SOCS1, CD74, MT1X, ANKRD37, EFNA1, B2M, AHNAK, F11R, COL1A1, SDF2L1, HSPA8, APOC1, DUSP1, PPP1R15B, CTSD, KLF5, CLDN3, MAP1LC3B, MRPL18, LAMB3, SLC25A37, UBC, SOCS3, HSP90AA1, SPINK1, ANGPTL4, TM4SF1, BAG3, GDF15, CNBP, DNAJA1, ATP5ME, HEXIM1, CALM1, HLA-DPB1, CSKMT, SPCS2, H2AC11, FADS3, ZFP36L1, ACTG1, FOS, KRT17, EIF1, SOX9, RNASE1, ID3, CLDN4, KDM6B, LDHA, STARD10, CLU, H2AC17, MAFF, GEM, ZFAND5, GADD45G, ATF3, PARD6B, APOE, MYADM, S100A4, MYO1E, HSPA5, HNRNPU, ILF3, PGC, PNPLA2, CXCL1, STMN1, SQSTM1, COL1A2, LUC7L3, CBX4, FOSL1, LGALS1, TNFAIP3, SLC12A2, GADD45A, HSPH1, BHLHE40, IGFBP7, UBE2S, ELOB, IER5, SRRM2, AHR

Column: 41467_2024_52615_MOESM11_ESM.xlsx-Sheet1-Supplementary_Data_8_DEGs_on_fibroblasts_between_ovarian_metastases_and_primary_tumors_p_val_adj_0_05_and_avg_log2FC_0_25
Genes (1684): DIO2, MACF1, UPP1, LAP3, TNFRSF6B, TFRC, KLF13, PIM1, RUNX1T1, RPS3A, RPL37A, SARAF, RPS18, IL32, GEM, PRDX6, ABCA8, RPL32, DNAJB4, TES, CYB5R3, PRDX2, KIF21A, HNRNPA1, PPARG, HTATIP2, TMEM59, RPS17, TGFBR2, TGFB1I1, PPIB, RPLP2, SLC4A3, CRIP1, UBXN8, CTSB, MXRA8, DNAJC1, GPAT3, ADAMTS8, DHRS2, CTSZ, IFI27, LTBP1, CLSTN3, ISG20, TMEM119, DENND5B, FARP1, CGNL1, DAPK1, ARHGAP15, RPL10, PHF11, IGFBP6, SORCS2, DUSP2, RPS2, EGLN3, RPS6, CHST7, ASPN, SERP1, CD200, TTC8, CTIF, PARVA, PHLDA2, RBMX, AQP3, LSM7, PAG1, NFKB1, RBPMS, ELK1, CAPRIN1, HNRNPA3, RPL36, NME1, LIFR, SMDT1, TAGLN, ALDH9A1, PGC, RAD23B, LURAP1L, ARHGAP5, EPHX1, PDE4DIP, TNFSF13B, FRMD4B, PEBP1, SMC3, SLC48A1, DCBLD2, TMEM176A, MFGE8, GJA1, GPNMB, TNFSF10, CREB3L1, GAMT, COLEC11, COL7A1, ZNF385A, SGCD, MIS18BP1, FXR1, HAS1, FLRT2, CTR9, HADHB, ATP5MC2, LARS1, APOD, FOXQ1, FLT3LG, EPHA3, TSC22D3, EMILIN1, PHF3, FADS3, SMS, NR2F2, TPBG, AHR, TXNRD1, SENP6, PERP, GAPDH, RPL21, HDLBP, NRG1, MSMO1, EEF1B2, PLAAT4, PPP1R14A, KDELR1, HOXB3, ADRA2A, PRNP, A2M, MTUS1, AR, IL7R, RPS28, JCHAIN, ADAMTS16, BMP5, GTF2H5, BTG1, RSRP1, SCD, ADGRA2, RPS9, NR5A1, NFKBIE, NOP53, FAU, CCT7, CFB, LITAF, RPL15, NR4A3, HSPG2, NDUFC1, TSPAN6, JMJD1C, IMPACT, PTGER2, PTGIR, HIC1, LSP1, GPC6, BICD1, IGFBP2, GUCY1B1, EPS8, SERINC5, SYNGR2, ZFP36L2, REEP5, TTC3, GMPR, NOTCH3, CCT2, LRRN4CL, CD22, RBMS1, TIFA, MAN1C1, SMARCC1, DBP, ENAH, SMPDL3A, RCAN2, LDAF1, DRC9, WWTR1, PPIA, HMGCS1, AKAP12, NBL1, MUC6, CNTN4, HMGN3, ABCB1, CD24, GADD45G, ZFYVE21, SSR3, TENT5A, FSCN1, ZNF331, SLC7A8, CILP, GSTM2, CD40, GRK5, RPS27, PLAUR, S1PR3, TOMM7, RSL1D1, ETHE1, ETS1, ITGA1, SPART, MEST, PMAIP1, SFRP4, HTRA3, IGFBP4, FOXL2, ARID5B, NHERF1, PTPRE, ANO6, TMX3, SF3B6, WNT4, PTN, LOXL1, COL11A1, GCSH, LSAMP, CAND1, MMP11, RPL35A, COL1A2, INTS6, STT3B, CDH3, CTSF, EHBP1, IGDCC4, PDLIM1, PENK, ACP5, SET, EPHA7, RCN1, NAP1L3, HOXC6, LMO4, PLXDC1, RAB5A, PBX3, CANX, STOM, ENG, CCT3, NHERF2, RPL7, SCARB1, CCNDBP1, LGALS3, CPED1, RPS8, PPP1R12A, METAP2, HOXB2, SGK1, SERTAD1, GAS1, TCIRG1, SERBP1, SGCB, FMNL2, COL6A2, CKAP5, COL14A1, CCDC90B, GPX4, COX7A1, DNAJB1, RPL8, IVD, EGR3, ANP32B, JUN, CFH, CD302, ATP5F1A, FXYD5, IL1R1, NSG1, SEMA5A, SULF2, DEPP1, LAMA1, NFIC, CHD3, TMEM158, TMEM132A, PSIP1, CBR3, LMCD1, SLC46A3, PSME2, ANKRD29, TYRO3, ICAM1, NPM1, HEBP2, WWC2, NR3C1, OAF, TMEM9, DUSP1, MAGED1, CD151, DPYSL3, ING2, NINJ1, CEP290, MFAP4, AEBP1, HSPA1B, CCDC71L, AGR2, HEXB, JDP2, ACTA2, YAP1, RGS2, PLK2, DCBLD1, SOX9, DRAM1, HOXB4, GSN, BIN1, EDIL3, CTSS, HSPB1, GRN, RPL13, TMEM98, HACD4, AOPEP, JAM2, PEMT, GSR, RACK1, SYNGR1, CIB1, S100A11, RPL5, TSPAN4, ENPP6, PTGDR2, ARX, TM9SF3, CBX5, ANGPTL4, NR4A2, PAPSS2, FDXR, RRBP1, IGFBP3, ERG28, CHIC2, ZNF326, CXXC5, RNF11, CD99, RPS5, EIF3F, HOXA3, KIAA0930, FBH1, EMP3, LUM, ELOVL1, TCF4, SBSPON, UQCRB, CCNH, KIAA1755, PRKAR1B, TOMM20, TGFBR3, NOTCH2, CDON, MMP3, RAD21, AFF3, HSPB8, CALU, UACA, SLC29A1, CXCL2, NUCKS1, CD59, EEF2, AIG1, SNCA, ESR1, CHRD, CLTA, FUS, DSG2, SLC39A13, TNFAIP6, LRRC17, CILP2, PKDCC, MMP2, CXCL1, RPS25, ANTXR1, TNS3, PDGFRA, GNG11, SERPINH1, CXCL9, INSC, MPST, UBE2H, HSPA1A, KLHL23, HS3ST1, MYH9, WT1, ANXA5, RPL35, EIF4A2, G3BP1, CLNS1A, FNBP1L, MYO1E, MBNL2, TMBIM1, ABCA6, RPLP1, H1-10, HIPK2, ETS2, ROBO1, UBB, NDRG2, DACH1, RPL29, UFC1, CTNNAL1, TPM4, KCNMA1, INHA, LMOD1, RDH10, PHGDH, ADH1B, SH3BP5, PLD1, CYGB, SYNE2, SYTL4, TSLP, SERPINA3, TPRKB, PLEKHH2, UBALD2, EIF4EBP1, ITGA2, OSR2, RNF114, DCAF6, IPO5, MLF1, TNFRSF12A, CALM1, TSPAN12, ENO1, IER5, EMP2, STRAP, RARRES2, KLF3, DESI2, ZNF703, CAPZB, PALLD, BIRC3, ATP1B1, SDF2L1, PAICS, NFKBIZ, PTK7, ENHO, TP53I11, LEF1, PTGIS, PHLDA1, FMO3, RGS3, NXN, EIF2S3, ATOX1, MYH10, TMEM176B, CPM, RPL4, NONO, SALL1, ZNF428, CRYBG3, APOL1, TCEAL2, LONP2, UQCC2, ADAM28, PRELP, FSTL3, SIRAL2, FAT4, IMPDH2, ECM1, HECTD1, MGLL, NOTCH1, RPL3, S100A6, PSCA, NFIA, APCDD1, DPT, WFS1, RPL23A, EIF3L, CXCL12, PDGFD, SRRM1, BNC2, PSMB3, PFKL, RPS14, MME, RPS16, SIGLEC11, IL34, NSA2, CNTN1, HOXA5, TCEAL3, TCEA2, PTGS1, NEFH, RHOA, FAM20A, SFPQ, ACVRL1, SEC63, TCEAL1, SPARC, COL18A1, NDUFA7, GUK1, RND3, MMP1, SF3B1, F2R, MDK, TXNIP, CCT8, RPL34, C1orf21, PEG10, EPYC, GUCY1A1, CCDC8, TIMP1, COL3A1, HTRA1, SSR4, SNED1, ALDH1A3, CCL2, TNIP1, CDH13, CLIC4, PLBD1, ARHGAP21, MUC12, SNAI1, HLA-A, CXCL10, SCN7A, DHRS7, PLOD1, TAF7, CRABP2, MAP1B, SAT1, NPDC1, ENC1, TSPAN2, PNPLA4, ZFP36, VDAC2, COX7A2L, SFRP1, RPS29, TNFSF15, CDC42EP1, SGCA, ST3GAL4, GMFG, NRXN2, GREB1, TRIB1, RPL18, NET1, FAM50A, LAPTM4B, FDCSP, HAPLN3, HNRNPDL, UQCR10, HSD17B2, PTGDS, UXT, PODN, MARCKSL1, CIBAR1, GPR68, ATRX, UNC5C, TRIM8, CCL11, ANKRD33B, ZDBF2, THBS1, MT1E, NTAN1, NFKBIA, TCIM, CSF1, ZFR, FOS, LIMD2, DPP7, CPZ, EXT1, CFDP1, SPON2, RPL6, CYBA, LTBP4, MAN2A1, C1QTNF5, KHDRBS1, DBNDD2, PAFAH1B3, FRMD6, SMARCD3, RPSA, ADGRL3, RPL23, CCL26, BRD2, HMOX1, GDF15, KHDRBS3, PDE4D, TSPYL1, SCD5, HLA-E, CGREF1, EIF3A, IRF2BPL, TRABD2A, TCEAL4, RRAS, SOX6, FBLN1, SOD1, RUNX1, RPS7, XAF1, TSEN34, MALSU1, CFLAR, FBLN7, MT2A, DOCK5, OSMR, MRFAP1, FOXO1, GATA6, TMBIM4, EML4, PLOD2, TFDP2, GAS7, PSMB10, RPL7A, RAB31, ZNF106, PTCH1, GAS6, CPXM2, LGALS1, ADAM12, WASF1, TMEM18, SLC9A9, POSTN, SORBS2, ATP5F1B, TCEA3, BAG2, SMAD2, NID1, ACTG1, YWHAQ, NAP1L1, SLIT3, AK1, C1S, SNRPE, HDAC2, ATP5F1C, YARS1, PRKG1, ATP2A2, PPP1R15A, KCTD12, WASL, COX4I1, GPC1, PSMB8, RBP5, SYT1, RPS24, RASL11A, CFD, LAMP5, FAM89A, HOXB6, VAMP5, RPL30, RAB32, TM9SF1, WNT5A, MEIS2, N4BP2L2, ZNF516, CREG1, MGST3, CD82, PRSS35, LDLRAD4, STIM2, DEPTOR, COL21A1, TPR, HOXD8, ZNF706, ANKRD50, MAFB, PNN, TNXB, RSF1, ZYX, PTPN14, MT1G, ADAMDEC1, FRMD3, MICALL2, ANXA4, NFIB, P3H2, USP48, VGLL3, BCL3, SLC25A6, REST, HEXIM1, PLCXD3, ZMYM3, CD320, FOXF2, TM4SF1, ASPH, FBXL22, AMHR2, GREM1, RGCC, POLD4, PGF, SEZ6L2, CPNE8, ZFP36L1, TPM1, SEC31A, ADAMTSL1, ITSN1, VIM, MEF2C, SLC18A2, PPDPF, NCOA7, VCAM1, UBE2E3, MORF4L2, CAVIN3, TIMM13, HOXB7, RPL22, RPS6KA2, PPP2R1A, SH3BGRL, GRHPR, MYC, SCARB2, PCM1, CARHSP1, RCSD1, RPL41, PROX1, AQP11, CIMAP1B, JUND, ITM2A, WEE1, SGIP1, BST2, SULF1, LAMA5, MSC, CYCS, CRIP2, ANXA11, CHCHD10, SRSF11, SFRP2, DLC1, LAMA4, SESN3, VCAN, A1BG, GRAMD2B, UQCRH, MCC, PIH1D1, AKR1B1, MBP, GPC4, SINHCAF, HNRNPC, HSP90AA1, SUPT16H, FN1, CPE, PPP2CB, IFI44L, SLC7A7, ECM2, RC3H1, ANKRD35, FBXO32, TNFAIP2, CTDSPL, UBD, CST3, ATP5PO, SERPING1, TAX1BP1, LIPF, DLL1, USO1, FBLIM1, SMIM41, C7, TSPYL2, EDNRB, BHLHE40, SLC2A3, SPATS2L, RPL27A, CHD1, TNFSF12, SERPINB1, MTA3, HADHA, MIMS2, RPL18A, HSDL2, ID1, PLAC9, KITLG, RPL36A, TGFB1, FGF7, DLK1, HNRNPD, VAPA, PARP1, COCH, PBXIP1, LDHB, NDUFS4, RPS20, RASD1, SEMA3C, IFI27L1, INPP5K, HMGN1, C1QBP, MBD2, SH3BGRL3, GSTM3, PIEZO2, APBB2, ZMYM4, IGBP1, PRKACA, LY6E, EFHC1, FSTL1, PROK1, TMSB4X, DTX4, CCNB1IP1, NME4, C1QTNF1, GHRL, PODXL2, TRIB2, SETD7, HSD11B2, COL6A1, COL16A1, ZC3H12A, MFAP2, MZT2A, PNRC1, SEPTIN8, TNC, HMGB1, ABHD5, UBC, EPHB2, RPS15A, CD44, ANXA6, RPL19, SCPEP1, STAR, PGA3, TNFSF11, HSPB6, RAC1, FKBP5, HSP90AB1, DDX42, DUSP5, THBD, BNIP3, AGT, MMP14, TPI1, DERL3, APOE, YPEL2, CYP51A1, BMP2, TAGLN2, PHLDB3, RPS15, ADAMTSL3, CLIC1, RPL24, NDNF, NLGN4X, PLAGL1, PFDN5, CTHRC1, PTOV1, SOD3, ZBTB7A, CLSTN1, ALDH7A1, TGFBI, BASP1, PPP1R12B, ZNF275, RPL22L1, FHL1, RPS21, HLA-F, SPTAN1, UGCG, KLHDC8A, MT-CO2, ITM2B, FGFR1OP2, NAMPT, THBS2, CPXM1, SMIM3, HAPLN1, SPRY1, MXRA5, SLC25A3, AKAP9, TMEM208, ADAM19, CCDC85B, PRSS23, LPIN2, PCDH18, BSG, BARX1, PTGER4, CCT6A, PCOLCE, FHL2, ITIH5, CH25H, PKIG, IGFL2, CYP1B1, ADAMTS14, COL5A3, BCLAF1, SOCS1, YWHAE, ANKH, PYCR1, NEGR1, SMOC2, RPL37, KDM5B, FBL, HES4, TMEM263, TGM2, JMY, ZCCHC24, KIAA0040, CST1, MYL9, GOLM1, TMEM179B, SPRR2F, PBRM1, B4GALNT4, CCDC6, YBX3, PLA2G2A, LOXL2, BTF3L4, COL5A1, IGFBP7, TUBB3, B4GAT1, IFI30, PDE1A, GPC3, FTH1, RPS12, BTF3, DAZAP2, CCL19, IFIT1, ARL5B, PID1, LTA4H, KLF2, ACAP2, RPL13A, TKFC, PTGES3, SRSF9, MVP, DCXR, PHB2, PAWR, SNX9, TNKS2, TSPAN5, PRRT1, KIDINS220, EPB41L2, REG1A, IL15RA, SELENOM, NFKB2, INAFM1, ISYNA1, PTGS2, LHX9, SPINT2, ZFPM2, MAGED2, ABCA1, GPX3, NOB1, RPS4X, FOXP1, MAML2, CTSC, PCMTD1, PAPLN, SCG5, PBX1, SOX4, HEY1, CYP7B1, PLSCR4, PABPC1, SAV1, EIF3H, ACSM3, OBSL1, ANXA2, OSTC, DDB1, CD55, CYBRD1, RFC1, COL1A1, PRSS12, KIF22, IER2, MAG, ANK2, SAMD11, SSB, TMF1, TSPAN7, TOX2, FAM162A, RGS5, DMAC1, CBX1, SLC7A2, CNN2, TSPAN3, S100A16, IRAG1, BNIP3L, HUWE1, CD9, FLOT1, TAPBP, LANCL2, ARPC1B, SRSF5, TPSAB1, CSTA, DSE, HSPA6, DDIT4, SDF4, GOLIM4, PTCH2, VLDLR, F3, C1R, FKBP1A, VAT1L, OSBPL10, SERPINB6, PDE10A, CTSA, KCNS3, BANF1, HMGN2, HADH, CSRP1, FZD3, C1QTNF2, SMARCA1, CXCL14, MAOB, CCT4, ADAMTS2, RPS3, TMEM204, LRRC32, QPRT, COX6C, MYLIP, A4GALT, DNM1, PRKDC, BAG3, NFIX, CLU, SMARCE1, C1QTNF4, RPS11, IFI27L2, C2, TRIM47, HERC5, MATN2, FTL, RAD50, SERINC3, GATM, PTGES, PAPPA, MAP7D1, BICC1, ISLR, TFPI, EGR4, NEU1, S100A4, GSTM5, TNFRSF14, DENND2B, TUT4, DHCR24, SND1, RELL1, EPSTI1, TSHZ1, SMARCA2, PLXDC2, HLTF, TTC19, ADIRF, BOC, CHD2, KRT19, EIF1, RPL28, CXCL6, SLF2, TBC1D4, PHC2, PTPRK, TCEAL9, COPS2, RESF1, PEG3, SLC8A1, COL9A1, TSHZ2, NT5E, UBE3A, EIF4B, FOSB, RGS4, PHACTR2, MX1, SELENOS, NUMBL, CD81, ANKRD10, ISCU, RAC3, EPAS1, HTATSF1, C3, THY1, GSTA1, ATXN7L3B, INSR, TP53I13, TIMP3, ECE1, HLA-C, PSMB9, FOXL1, PPFIBP1, MPC2, TUBB, AFAP1, PLPP1, ABCE1, NME2, SCARA5, PMEPA1, ACTG2, COL15A1, FYTTD1, RBMS2, TCF21, EIF2AK2, CDC42EP3, CMBL, H2AJ, PROCR, COXFA4L2, PRSS2, CXCL3, DIRAS3, PLXNC1, TCF23, RPL17, EIF5, ISL1, CSRNP3, TBX2, SUSD4, CSDE1, COL12A1, CCN5, ST13, RPL14, P4HA2, PLAAT3, ABI3BP, JUNB, HSPA12A, NR2F1, BGN, EMC7, ADAMTS18, FNDC1, APOA1, NRP2, NIPSNAP1, ADAM17, CEBPB, GLUD1, MZT2B, RNASE1, SAA1, SLC25A17, PLS3, MAP3K8, ERRFI1, HMGB2, RASL12, ECI2, CCDC68, TYMP, BCAT1, THOC2, PFKFB3, PRAG1, FABP4, STK24, URI1, PHGR1, SIPA1L2, CENPP, TCP1, BMP4, C11orf96, STMN1, KRTCAP2, NUCLEOLIN, WIPF3, HNRNPU, RBP1, RNASEK, SYNPO, EEF1A1, APEX1, DBN1, PPP1CB, RPL31, TMEM50A, CDKN2B, PML, HOXA7, CCNG1, H3-3B, LSM14A, MMP23B, ID4, RHOBTB3, CLIC2, CTNNB1, UBE2L6, RPL10A, PGRMC1, SLC24A3, FZD8, LRRC15, MIF, ACKR3, SOCS3, ARSA, SSBP3, ADISSP, ENTPD1, SLC39A1, PRDX4, BEX2, TIA1, PMP22, MIEN1, PTS, GADD45B, TSPAN33, TRPA1, COX7C, RPL9, MYLK, MARCKS, ARHGAP24, CYB561, IL33, ASS1, VEGFA, TSLIG3A, ARHGAP42, MLEC, INHBA, DAD1, IVNS1ABP, RASSF2, PDGFRL, CHI3L1, RPL12, RPS19, UNC5B, PRR16, TMEM100, GULP1, LDLR, SIMC1, AKAP17A, PDCD4, CFI, PDPN, DCN, PRKAR2B, PLAU, RNASE4, AXL, CD63, PIM3, OCIAD2, IFI6, SDK1, CISD1, TMEM47, RPS23, METRN, CSGALNACT2, S100A13, SPHK1, STEAP1, PGK1, ABL2, CLDN1, CALCOCO2, INSL3, GSTM1, PLEKHA5, THRA, MSH6, GPSM3, EEF1G, PRDX3, TSTD1, NID2, ADAMTS5, RWDD4, PGR, HLA-B, COL8A1, IGF1, WDR6, DNAJC15, SPECC1, TENM4, NUCB2, VEGFB, MOXD1, CISH, NRK, NCALD, SYNPO2, PRDM1, EXOC3L1, FOXL2NB, ABCC4, ANGPTL2, PREX2, COL5A2, RPL27, ACTB, LIMS1, LIMA1, GFRA1, EFEMP1, ANKRD11, FBXW5, LTF, EIF3E, GUCY1A2, ARL4D, DCP2, B2M, ID3, PER1, RGS16, CCDC102B, RAMP1, FAM20C, AP1AR, GGT5, PITX1, PDGFRB, ZFAND5, CRISPLD2, CSDC2, ADGRE5, SPRY4, CERCAM, CST2, JPH4, XBP1, TSPAN11, SDC4, RELB, NOLC1, RYK, NRARP, ZEB1, PTMA, ALDOA, GOLGA8B, PTX3, TKT, MT-ND2, CNN1, PRPS2, IER3, PLAT, ITGAV, RPL11, NAV1, RPL39, SH3D19, LEPROT, TMEM35B, BEX3, EML1, MZB1, ATF3, SLC16A9, MAPKAPK2, SUSD2, GATA4, TMEM141, RAN, SLC40A1, EMID1, MGARP, TRIM24, CKAP4, FRRS1L, RPS27A, TPP1, ARLN, FOXF1, CHL1, HLA-DPA1, RPL26, EIF4G2, ADAMTS1, TNS2, CLDN11, EVA1B, SHISA5, CTSK, SPSB1, MUC5AC, PJA2, CXCR4, KLF5, CKS2, FMO2, NT5DC2, ITGA6, DRC11, JUP, CRISPLD1, PFN1, CLEC2B, BMP7, KDM1A, SEMA4D, NHP2, GALNT10, CTXN1, RBP4, SF1, RPS13, TUBB4B, STAMBPL1, ELN, F2RL2, IPO7, PHLDB1, IER5L, HACD3, UCHL1, PRMT1, MYL6B, NFE2L2, PWWP3B, NACA, FBLN2, IFITM1, CYSTM1, SEPTIN7, WFDC1, ZNF704, YWHAB, MCTP2, ALDH1A1, RPLP0, XPO1, KAT2A, PPM1K, IQGAP2, MAP4K5, TUBA1A, NRP1, GTF2I, OGN, KPNB1, GLO1, LCP2, HAS2, EMP1, LTBP2, GSTP1, CXCL8, RPL38, MSI2, CCDC3, NNMT, HES1, CYP11A1, SAT2, YWHAH, SEPTIN9, TCAF1, EIF3M, ANPEP, ABLIM1, WARS1, SERPINF1, NGRN, NAV3, VWA1, CALM2, GOLGB1, OTULINL, TWIST2, STING1, SUSD3, TDO2, RPP25, NECTIN2, MPG, DKK3, SOD2, SQSTM1, PHLDA3
